Gene lists read by software from the paper's tables and supplementary files (Rummagene). Names were converted to human gene symbols, whatever the organism studied; row order is not kept.

Genes (336): FAM135B PREX2 SOX9 MAP2K1 JAK2 DAXX MSH6 PBRM1 ASXL1 SDHC PPM1D AURKA CHEK2 NOTCH2 ALK ATR EZR KIF5B NRAS FLCN CEBPA ROS1 ZFHX3 RUNX1 EPCAM NSD1 RPTOR NOTCH1 PABPC1 ERBB2 FAT2 RBM10 KIT BTK CDC73 SMO FGFR4 SPOP BCOR ERBB3 PCDH18 SEMA3A HGF ATRX EZH2 MITF CDKN1A CSMD3 KMT2A RAD51C INPP4B KLF4 BARD1 TSC1 NSD3 WT1 GNAQ SF1 AKT1 KDM5A PTPRD EPHA5 ASXL2 FLT4 IRS2 AKT2 PDCD1LG2 ARID1B MAP3K1 RAD21 TFE3 RAD51D ARID2 GNA11 CTNNB1 USP8 SPEN IL7R MEN1 XRCC3 BAP1 FAT3 SLITRK2 PALB2 PIK3R2 BRIP1 JAK3 KMT2C RAB35 CDK4 PPP2R1A U2AF1 CYP24A1 MAP2K2 NPM1 ROBO3 IFNG FGFR3 ERBB4 TMEM132D SFXN4 IKBKE TCF3 MAP2K4 PARP1 FLT1 CDK6 ADGRG4 HSP90AA1 BRD4 ICOS POLD1 KDR PEX11A SRSF2 CXCR4 PDGFRA EGFR CDH11 ROCK1 FOXP1 RICTOR PIK3CB IL6ST H3-3A CDKN2A H3C2 MLLT3 SMAD2 MSH2 CREBBP APC EMSY AXIN1 KNG1 FUBP1 NTRK2 MAPK1 PIK3CA GRIN2A FOXA1 PTCH1 IDH2 NTRK3 SOX17 ATM PDK1 TSHR FLT3 TRAF7 KIF2B SRGAP1 TERT RAF1 ANK2 RHOA PAK5 DICER1 CNTN1 TGFBR2 RNF10 TMEM127 HRAS MRE11 STAT1 POLE TP73 SF3B1 IGF1R ERRFI1 CCNE1 RPS6KB1 NF1 EPHA3 MED12 ABL2 SMARCB1 MYC AMER1 EXT2 NTRK1 RAC1 STAG2 PKD1L1 XPO1 TSNARE1 BRAF RNASEL FOXL2 LIPT1 CTCF BRCA2 CIC PAX5 CCND3 RNF43 GLI1 ZNF831 CBL STK11 TP63 FANCC ERG BCL2L11 AR TSPAN3 WSCD1 CDK12 SOX2 SETD2 FBXW7 TNFAIP3 NOTCH4 KEAP1 DNAH3 TET2 EPHB2 PTPN11 MGA PIK3R1 HOXD13 NPAP1 CSF1R ARAF FAT1 TMPRSS2 ALB MDM4 DOT1L FH CCND1 SMARCA4 MTOR B2M ACIN1 EP300 MYCL MYCN CUL3 PTEN RB1 NAV3 FANCD2 DDR1 TPR H1-2 RARA JAK1 FGFR1 LRP1B STAT3 IRF2 DDR2 OR1L1 BLM TAF1L PRDM1 MLH1 NF2 AXL SRY PIK3CG GLI3 PDCD1 ACVR1B GNAS PSMB5 PMS2 CEP55 GATA3 AKT3 ESR1 SERPINB5 MYD88 IDH1 PLEKHS1 SMAD4 NOTCH3 HOXA13 POT1 CDK13 MPL MDM2 KRAS PTPRT TOP2A MLH3 MAX ARID1A CSF3R KDM6A CDK8 ZNF536 NFE2L2 RET BRCA1 NUP93 CDKN1B VHL NBN CRKL CDH1 ERCC2 AXIN2 TSC2 EPHA7 SPTA1 TGFBR1 PMS1 KDM5C PDGFRB TP53 FGFR2 CARD11 TCF7L2 OR11G2 EPHB1 RAD50 HDAC9 USPL1 NCOR1 RASA1 IRF4 CD74 TET1 GATA1 OR5L2 CBFB ETV6 CDH10 CYP4A11 MET CASP8 HNF1A IKZF1 CD274
Column: cd-21-1486_supp6.xlsx-Table_S2-Unnamed_1
Caption: Click here for additional data file

Paper: PMC9394392
